Paper: PMC8132955
Gene lists read by software from the paper's tables and supplementary files (Rummagene). Names were converted to human gene symbols, whatever the organism studied; row order is not kept.

Column: v1.xml-Table_4-feature
Genes (6): NKG7, GNLY, KLRC1, PRF1, GZMB, CLIC3
